Source: Rummagene, which extracts columns of genes from supplementary tables. Genes are given as human symbols even where the study used another organism, and not in the table's order.

Genes (23): ABCC8, AGPAT2, AKT2, BSCL2, CEL, CISD2, EIF2AK3, GCK, HNF1A, HNF1B, HNF4A, INS, INSR, KCNJ11, KLF11, LMNA, LMNB2, NEUROD1, PDX1, PLAGL1, PPARG, PTF1A, WFS1
Column: v1.xml-Table_2-Gene_Name

Genes (15): ADAMTS9, CDC123, CDKAL1, FTO, IDE, IGF2BP2, JAZF1, KCNJ11, LGR5, NOTCH2, PPARG, SLC30A8, TCF7L2, THADA, TSPAN8
Column: v1.xml-Table_3-Gene_Symbol

Paper: PMC4267677
